Paper: PMC11853729
Source: Rummagene, which extracts columns of genes from supplementary tables. Genes are given as human symbols even where the study used another organism, and not in the table's order.

Column: ACR2-7-e11766-s001.xlsx-Table_S1-Unnamed_3
Genes (22): CCHCR1 CFL2 DUSP22 FCGR3A HLA-A HLA-B HLA-G IL12B IL6 KLHL33 LILRB2 MICA MUC21 MUC22 PSMG1 PSORS1C1 PSORS1C2 PTK2B RPS9 SFTA2 SVEP1 VPS8

Column: ACR2-7-e11766-s001.xlsx-Table_S2-Unnamed_1
Genes (21): CCHCR1 CFL2 DUSP22 FCGR3A HLA-A HLA-B HLA-G IL12B IL6 KLHL33 LILRB2 MICA MUC21 MUC22 PSMG1 PSORS1C2 PTK2B RPS9 SFTA2 SVEP1 VPS8

Column: ACR2-7-e11766-s001.xlsx-Table_S3-Unnamed_1
Genes (19): CCHCR1 CFL2 DUSP22 FCGR3A HLA-A HLA-B HLA-G IL12B IL6 KLHL33 LILRB2 MICA MUC21 MUC22 PSMG1 PSORS1C2 PTK2B RPS9 SFTA2

Column: ACR2-7-e11766-s001.xlsx-Table_S8-Unnamed_1
Genes (11): CCHCR1 CFL2 DUSP22 HLA-B HLA-G IL12B IL6 KLHL33 PTK2B SVEP1 VPS8
